Paper: PMC9581097
Source: Rummagene, which extracts columns of genes from supplementary tables. Genes are given as human symbols even where the study used another organism, and not in the table's order.

Column: JCH-24-1255-s001.doc-1-Gene
Caption: (31.3%) in autumn, and 47 (18.4%) in winter. As shown in the Supplemental Table **S1**  SUPPORTING INFORMATION  Click here for additional data file
Genes (11): BMAL1, RORB, PER2, CLOCK, TNFRSF9, NPAS2, RORA, STK38L, CRY2, BHLHE41, CRY1
